Gene lists read by software from the paper's tables and supplementary files (Rummagene). Names were converted to human gene symbols, whatever the organism studied; row order is not kept.

Genes (15): ALPL, C9orf72, CERS6, CREBBP, EYA4, GBP6, MAP2K6, MOB3B, NR2F2, PDZD2, PON1, PTPRC, S1PR3, TEC, TLR4
Column: v1.xml-Table_3-Gene

Paper: PMC4169706
